Gene lists read by software from the paper's tables and supplementary files (Rummagene). Names were converted to human gene symbols, whatever the organism studied; row order is not kept.

Genes (28): MYC MITF ADCY10 TERT TUBB6 CTNNBIP1 TPMT INSR SLC27A4 BNIP3 SGMS2 TPD52 PXN STT3A GCA NR2F1 VCAM1 PIKFYVE ABCA3 EPHX2 GLB1 ACTA2 ABCG8 ACTG1 F11 DNM1 TNFRSF1A PRDM13
Column: HUMU2025-2904964.nxml-Table_1-Covariate

Paper: PMC12274091
